Paper: PMC2824726
Gene lists read by software from the paper's tables and supplementary files (Rummagene). Names were converted to human gene symbols, whatever the organism studied; row order is not kept.

Column: 1471-2164-11-7-S2.XLS-Tabelle1-Targeted_gene
Caption: Additional file 2Results from negative selection screen, From the 278 constructs analyzable by the described conditions, (tend/tzero) log2 ratios are summarized from individual tiling probes as well as mean log2 ratios and p-values for each shRNA expression construct  Click here for file
Genes (118): AATF, ABCB1, ACVR1, AKT1, ANXA1, ANXA4, ANXA5, APAF1, API5, ATM, AVEN, BABAM2, BAD, BAG1, BAG3, BAG4, BARD1, BCL2, BCL2A1, BCL2L1, BCL2L2, BFAR, BIRC2, BIRC3, BIRC5, BIRC6, BIRC7, BNIP2, BRAF, BRCA1, CASP8, CBX4, CD28, CD40LG, CDH1, CDKN2A, CFLAR, CLN3, CRIPTO, CRTAC1, CRYAB, CXCR4, CYP1B1, DAD1, DDAH2, ESR1, FANCF, FCMR, FOXO1, GDNF, GSTP1, GSX1, HDAC1, HDAC3, HIPK3, HMGB1, HSPA8, HSPA9, IER3, IGF1R, IGFBP3, IL10, IL1A, IL3, IL4, IL6, IL7, LAMTOR5, MALT1, MAPK8IP2, MCL1, MLH1, MSH2, MYBL2, NAIP, NFIA, NFKB1, NME5, NRG2, NT5C3A, NUAK2, NUP62, OPA1, PEA15, PIM1, PRDX2, PRLR, PROK2, PSEN1, PTEN, RAB6C, RALBP1, RASA1, RBKS, RELA, RHOA, RHOC, S100A8, SFRP1, SOCS2, SOCS3, SORT1, SPHK1, SULF2, TAX1BP1, TESMIN, TGFB1, THY1, TNF, TNFAIP3, TOPORS, TP73, TPT1, USP9X, VEGFA, VHL, WRN, XIAP

Column: 1471-2164-11-7-S1.XLS-Complete_clone_list-NCBI_Gene_Symbol_List
Caption: Additional file 1Results from negative selection screen, Shown are the clone IDs as well as stem sequences and target genes from all 305 shRNA expression constructs included in the screen  Click here for file
Genes (111): AATF, ABCB1, ACVR1, ANXA1, ANXA4, ANXA5, APAF1, API5, ARHGEF2, ATM, AVEN, BABAM2, BAD, BAG1, BAG3, BAG4, BARD1, BCL2, BCL2A1, BCL2L1, BCL2L2, BFAR, BIRC2, BIRC3, BIRC5, BIRC6, BIRC7, BNIP2, BRAF, CASP8, CD28, CD40LG, CDH1, CDKN2A, CFLAR, CLN3, CRYAB, CXCR4, CYP1B1, DAD1, DDAH2, ESR1, FANCF, FCMR, FOXO1, GDNF, GSTP1, GSX1, HDAC1, HDAC3, HIPK3, HMGB1, HSPA8, HSPA9, IER3, IGF1R, IGFBP3, IL10, IL1A, IL3, IL4, IL6, IL7, LAMTOR5, MALT1, MAPK8IP2, MCL1, MLH1, MSH2, MYBL2, NAIP, NFIA, NFKB1, NME5, NRG2, NUAK2, NUP62, OPA1, PEA15, PIM1, PRDX2, PRLR, PROC, PROK2, PSEN1, RALBP1, RASA1, RBKS, RELA, RHOA, RHOC, S100A8, SFRP1, SOCS2, SOCS3, SORT1, SPHK1, SULF2, TAX1BP1, TESMIN, TGFB1, THY1, TNF, TNFAIP3, TOPORS, TP73, TPT1, VEGFA, VHL, WRN, XIAP
